Paper: PMC12563861
Gene lists read by software from the paper's tables and supplementary files (Rummagene). Names were converted to human gene symbols, whatever the organism studied; row order is not kept.

Column: biomolecules-15-01376.nxml-Table_1-Protein_Enzyme
Genes (8): ENO1 ALDOA PKM TPI1 SLC5A1 PGK1 PGAM1 PFKP

Column: biomolecules-15-01376.nxml-Table_3-Protein_Enzyme
Genes (5): CPT1A SCD LPL ACLY FASN
